Paper: PMC10764275
Gene lists read by software from the paper's tables and supplementary files (Rummagene). Names were converted to human gene symbols, whatever the organism studied; row order is not kept.

Column: 41586_2023_6753_MOESM5_ESM.xlsx-Fig1b-group
Caption: **Source Data**  Source Data Fig. 1
Genes (5): CLIC1 C6orf47 GPANK1 F5 ATP5PF

Column: 41586_2023_6753_MOESM5_ESM.xlsx-Fig1c-group
Caption: **Source Data**  Source Data Fig. 1
Genes (5): KRT3 MAB21L3 DIO3 KRT4 KRT5

Column: 41586_2023_6753_MOESM6_ESM.xlsx-ExtFig1b-group; 41586_2023_6753_MOESM6_ESM.xlsx-ExtFig1c-group
Caption: **Source Data**  Source Data Extended Data Fig. 1
Genes (6): TWF1 CLIC1 C6orf47 GPANK1 ATP5PF F5
